Paper: PMC12823514
Source: Rummagene, which extracts columns of genes from supplementary tables. Genes are given as human symbols even where the study used another organism, and not in the table's order.

Column: DataSheet1.docx-0-Supplementary_Table_S1_Programmed_cell_death_related_genes
Genes (85): TCF7L2, PDHA1, POLDIP2, NME5, CAAP1, SNX32, CTSW, AATF, RACK1, CD70, NOD1, CREB3, ATG5, SCFD1, ACO1, RIPK3, TF, GSDMC, PIK3R2, CISD1, NPC2, APPL1, UVRAG, ERN2, ATP6V1D, CHUK, CEBPB, HGS, RNF31, SVIP, YWHAE, PRKRA, SORT1, SLC1A5, SIAH2, TP73, CFLAR, SLC40A1, CX3CR1, ARSA, TRIM8, ELL3, VAMP8, PRKAG3, KIF25, IL6R, RPS3, GNAI3, SEPTIN4, GAB2, TRIM27, MID2, CASP9, CPLX2, RNF146, DEDD, AP1S3, SRPX, BDNF, TPCN2, RIPK1, SLC17A5, CYBB, USP10, PHIP, BDKRB2, SREBF1, UBE4B, GNAI2, HTRA2, BCL2L11, SIRT1, MAN2B1, LAMP2, CS, ATG2B, TMBIM6, VPS26A, PPARD, BCL2L2, MTM1, PPT2, OTUB1, FAIM, BMP5

Column: DataSheet1.docx-0-Supplementary_Table_S1_Programmed_cell_death_related_genes_1
Genes (89): PGD, LAMTOR2, CLU, ABL1, CTNS, NR4A3, HGSNAT, CTSZ, BIRC6, PRODH, HMGCR, UMOD, MAP2K5, ATP6V1B2, GOLGA2, PSAP, WDR6, FOXO3, MANBA, ADPRS, NR4A2, HIPK2, TICAM1, UBQLN2, TNF, ATG7, MMP1, TMC8, YWHAH, HDAC6, ATP6V0E2, CBL, TMEM39B, JMY, AP3B1, GCC2, PPIF, AIM2, BBC3, EXOC7, SERINC3, MYBBP1A, CBS, DBH, OSBPL7, RAF1, DEPDC5, ACSF2, NFE2L2, MAPK8, CASP2, ITGA6, VPS26B, ATM, ARSB, NDUFS3, TPD52L1, SNAP23, TERT, PIM2, GABARAP, CHMP2A, DRAM1, AR, RAB8A, VPS33A, LAMP3, FEM1B, EIF2AK4, PDHB, G6PD, TNFSF10, LGALS12, PHLDA3, SIVA1, IRGM, ERO1A, SPAG9, MAZ, MOAP1, GSDMA, IFNGR1, FHIT, RPS6KB1, PRKD1, GALC, ZEB1, SST, RPTOR

Column: DataSheet1.docx-0-Supplementary_Table_S1_Programmed_cell_death_related_genes_2
Genes (85): CUL1, PSAPL1, RPS7, TPT1, ENO1, UNC5B, BMPR1B, TREM2, IFNG, SNAPIN, LRSAM1, PIAS4, PRKN, ATP5MC3, TNFRSF1A, PDK1, IFNB1, SMPD1, NLRP3, TFDP1, RB1, PSEN1, ARSG, CTTN, IL33, TRPM7, ADGRE2, LAMTOR1, ATP6V0D1, SSTR3, IL7, SPHK2, FAIM2, TRIML1, TRIM34, JAK2, ACSL1, SKIL, SERPINE1, ACAA2, TMEM102, MTF1, STAT2, MTMR3, CXCL12, AP3B2, PAFAH1B2, NMT1, GALNS, SLC39A14, BAG6, GGA1, CREB3L1, PTGS2, USP13, BNIP3L, EPM2A, PDPK1, PRKAA1, HPS6, HTT, ARHGEF2, CTSB, PPM1F, PYCARD, SNX5, CHMP2B, CD164, ATP13A2, MAP1LC3A, YWHAG, PLA2G4A, HSPB1, SCOC, OGG1, HDAC1, DEDD2, SIRT2, SYNPO2, VPS33B, PARP2, DEF8, MPO, SREBF2, IREB2

Column: DataSheet1.docx-0-Supplementary_Table_S1_Programmed_cell_death_related_genes_3
Genes (87): BRCA2, NFATC4, RALB, TFDP2, MLKL, PPP1CA, UBQLN4, USP30, GPR137, GPER1, HYAL2, LAMTOR3, ACSL3, ATP2A3, TMEM109, IKBKG, MAPT, ACKR3, DCC, MPV17L, GLS, STXBP1, TRAF1, DEPP1, BAD, ERP29, CD74, JUN, CAMKK2, HMGB2, ITGAM, CTSC, DNASE2, SNX16, VPS4A, TMEM59, BACH1, PINK1, CHMP3, CD38, LAPTM4A, WDR81, CD300A, LGALS3, HYAL1, SLC25A5, TIGAR, NPC1, EXOC8, ATP6V0A1, URI1, GGA2, RRAGA, GATA2, GOT1, STAT6, PIK3C3, TAB2, AP3D1, HERC1, DAPK3, CALCOCO2, NACC2, CAMP, PIDD1, ASAH1, MAP3K5, SFN, ITPR1, RB1CC1, BCL2A1, NLRC4, MAP6, YWHAQ, RRP8, FGA, PSMD10, FAS, TRADD, CRH, FIGNL1, ATP6V1G2, CD14, NFS1, VPS35, PTGDR, ARL6IP5

Column: DataSheet1.docx-0-Supplementary_Table_S1_Programmed_cell_death_related_genes_4
Genes (85): SNX6, MTMR4, HMGB1, HUWE1, CTSD, MDM2, PDK2, PAWR, VPS4A, PADI4, GGA3, NOC2L, ACVR1, SNX4, ATP10B, OPA1, PARK7, HGF, MAPK7, DNASE2B, SLC38A9, FAM162A, PPP1R13B, INCA1, MCOLN1, RPL8, ACSL4, PLCG1, PCBP1, TMEM117, ARMC10, LAMTOR4, PTPN22, FSTL1, PIH1D1, SLC35F6, CRIP1, IDS, FADS2, CHMP4A, TRAF7, TFPT, USP28, CIDEB, TRAF2, ERCC4, FBXL2, TRIM38, ATF4, SLC7A11, ATP6V1C1, PSME3, LAPTM4B, YWHAZ, LZTS1, PRKAA2, AP3M1, IFNGR2, SEC22B, BECN1, TFRC, AIRE, CD63, RASIP1, RTKN2, ABL2, JAK1, TRIB3, PIK3CD, SFPQ, VDAC1, HERPUD1, CDKN2A, STK24, DELE1, PTGDS, RET, DNM1L, TRIML2, ATP6V0A2, BCL3, STXBP2, XIAP, CUL2, PHKG2

Column: DataSheet1.docx-0-Supplementary_Table_S1_Programmed_cell_death_related_genes_5
Genes (89): ENTPD4, EIF4G1, TRAP1, GPR137B, IDUA, AP3M2, HYOU1, PIK3CG, ACER2, USP33, TLK2, DDIAS, TOMM7, KLHL22, TGFB1, DRAM2, STAT3, CP, BCAP31, PPIA, IGF1, RTL10, CAV1, WIPI2, IL6, PPP1R15A, KAT5, MSH2, MCL1, FIS1, TSC1, KDM1A, SUMF1, NHERF1, PRKAB1, HIC1, FYCO1, SPATA2, WAC, NOX1, USP47, NANOS3, GCSH, RAB34, UCHL1, ARRB2, GLA, STK25, LAPTM5, CDC42, BCL2L12, TAB3, ZFYVE16, ATP6AP1, ATP6V0B, GCLC, SFRP1, STBD1, CYP1B1, CPTP, TMEM14A, ABCA2, AGA, CDC37, ITGAV, GSDMD, FGB, DAP, EYA1, CHMP4B, EPHA2, CDIP1, CTSE, RRAGB, CD68, GPX1, MTCL2, NPRL2, FEZ2, DAPL1, ZC3HC1, MILR1, PIK3R1, RFFL, TP53, ACVR1B, PTEN, ATP6V1E1, ACSL5

Column: DataSheet1.docx-0-Supplementary_Table_S1_Programmed_cell_death_related_genes_6
Genes (84): ING2, GLB1, TMEM161A, SESN1, TNFRSF10A, FAS, SLC39A8, ADORA1, MLST8, CHMP4C, PCGF2, PTGIS, MTMR8, ACSL6, EYA2, HMOX1, SCAF11, SMCR8, USP21, PPP2R1B, CISD2, AP3S1, RIPK2, CD84, ZDHHC3, HIF1A, RHOT1, SMAD3, MKNK2, IFI16, ADRA1A, ATP6V1A, PLAGL2, CHCHD10, TRIM5, MRGPRX2, BAK1, TRAF5, BAG3, DPF2, ERN1, PIP4K2C, IGF2R, IFNAR1, TRIAP1, TSLIG3A, VNN1, ATP6V0A4, ATP7A, MELK, LTBR, TGFB2, NOG, CD3E, NGF, ICAM1, HNRNPK, STING1, SLC8A1, GDNF, NLRP6, SYK, CTSF, P2RX4, STAT4, CDH1, STK3, SFRP2, CAPN2, IKBKB, RAB3A, PPID, TRIM13, GLUD1, S100A8, SAT1, CSF2, DEPTOR, CD44, CD24, CUL3, LAT, PHB2, PIP4K2A

Column: DataSheet1.docx-0-Supplementary_Table_S1_Programmed_cell_death_related_genes_7
Genes (87): MLH1, PLAUR, BLK, MAPK8IP1, KLHL3, HSP90AA1, MAP1LC3B, QSOX1, AIFM2, STK4, DCN, TNFRSF10C, MYH9, JAK3, DAB2IP, BIRC2, CHGA, BCL2L1, GM2A, UFC1, USP36, SGMS1, SNAI1, CHMP6, EIF4G2, HINT1, ITM2C, PIP4K2B, EPO, PRKAB2, RRAGC, ZMYND11, DHRSX, TSC2, AP3S2, FZD5, BAX, S100A9, KITLG, LAT2, NRBP2, SYTL4, PTH, AEN, MSH6, CAMK2B, AP1B1, TGFBR1, MTCL3, NBN, FTL, GLUD2, ADRB2, RAB7A, RHOT2, MEFV, MIA, TBC1D14, PARP1, FER, GPSM1, PDX1, TRIM32, NOD2, TMEM150A, BOK, RMC1, BRSK2, BMF, KAT8, IL13, CTSG, GRINA, CASP10, WASHC1, PPP3CC, ATP7B, FGF10, NLRP1, ATP6V0D2, IRF1, CTNNA1, FBXO7, IKBKE, DDIT4, WDR35, MT1G

Column: DataSheet1.docx-0-Supplementary_Table_S1_Programmed_cell_death_related_genes_8
Genes (88): FTH1, NGFR, DYRK2, SGPL1, WNT4, PDCD10, SNAI2, TLR3, ZNF205, TP53INP1, AGT, CASP1, AKR1C1, DAP3, RAC2, PCBP2, FES, ATP5IF1, CYBB, CLN5, FASLG, ATP6V1H, CHMP1A, DPP4, LY96, TRIM6, RAB39B, BLOC1S1, TRIM39, FAF1, LGALS9, MFF, AMBRA1, PLSCR3, CHMP7, ZKSCAN3, CDK5, RETREG1, LPCAT3, THBS1, PHF23, EYA3, DIABLO, IL13RA2, SCG2, AP4B1, GFRAL, NOL3, PTPMT1, IL2, ASAH2, CSNK2A1, TNFRSF12A, TCIRG1, CUL4A, TRIM14, NQO1, PJVK, IL1A, DDX3X, COA8, RELA, PIP4P1, SLC31A1, SQSTM1, CDKN1A, IFNB1, SESN2, MTMR9, NAGA, STRADB, P2RX7, GSDME, RNF183, SMG1, PPP3R1, PLEKHF1, ABCB9, LARP1, PRNP, EEF1A1, MT3, GNPTAB, ING5, CTSH, STK11, HRAS, FANCD2

Column: DataSheet1.docx-0-Supplementary_Table_S1_Programmed_cell_death_related_genes_9
Genes (88): BCLAF1, PRDX2, PLA2G15, PMAIP1, CLNK, AP1G1, NAGLU, GNPTG, FDX1, LGMN, CLEC16A, RRAGD, IL12A, NUPR1, HSP90AA1, TNFRSF1B, RNF186, PTPN1, SPTLC1, GSK3A, DAPK1, SAT2, CHAC1, EXOC1, CHEK2, MYH14, SCN2A, WDFY3, FOXK1, PIK3C2A, CSNK2A2, SESN3, PEA15, TFEB, IL18, WWOX, LACRT, CCAR2, CTSK, TBC1D25, ATF6, CAPNS1, ZNF385A, TSPO, GCLM, BID, CYCS, P4HB, BLOC1S2, CD27, NCK1, ERBB3, TICAM2, SGPP1, MSX1, BCL2L14, KDM4A, KRT18, MLLT11, FXN, IL4R, STX4, TLR4, GAPDH, AKR1C2, UFL1, AGTR2, HIP1, IFI27, RNF152, MAP1LC3C, MET, IL10, VDAC2, FGFR1, TMEM150B, NFKB1, AP4E1, ATP6V1E2, ATP6V1C2, FGR, SNW1, HRK, CASP3, TXNDC12, GSDMB, RUBCNL, MAPK8IP2

Column: DataSheet1.docx-0-Supplementary_Table_S1_Programmed_cell_death_related_genes_10
Genes (87): CASP4, AKR1C3, SOD1, TRIM21, TYK2, STUB1, ZMPSTE24, CTSL, DIDO1, ELAPOR1, CLTA, PTPN2, RAB3GAP1, GGCT, TBK1, TP63, LIPA, TYROBP, COL2A1, ITPRIP, BORCS5, SLC3A2, ZNF385B, HSPA8, TRIM65, BCL10, MADD, ELANE, STAT5A, PLA2G3, S100A13, LEP, DDIT3, IRF9, TIMM50, CAPN1, NAGPA, KEAP1, ATP6V0E1, SH3RF1, CRYAB, KIF1B, PAK2, E2F1, BMP4, INHBA, GATA4, CYLD, DDX47, FASTK, ATG101, MIF, FBXW7, CUL5, RNF34, PLK2, RETREG3, GNS, SNCA, AP1M1, PDCD5, PRELID1, MTOR, AP4M1, BIRC3, TMEM106B, LIAS, SCRT2, TP53INP2, IL20RA, AIFM1, PIK3CA, TNFRSF10B, IFNAR2, STYXL1, PRKAG1, FLCN, STEAP3, XBP1, NONO, EYA4, MTCL1, NKX3-1, CARS1, PML, TNFRSF25, TNFAIP3

Column: DataSheet1.docx-0-Supplementary_Table_S1_Programmed_cell_death_related_genes_11
Genes (85): MFN2, IL19, TIMP3, CLN3, PELI3, SHARPIN, OPTN, GPX4, CASP5, GSKIP, ERCC6, UBA5, HIP1R, BORCS6, AKT1, ATP6V0C, SPTLC2, ACP2, ATG13, NLRP7, PTPRC, KRT8, CTH, KIT, LRRK2, PLEKHM1, GSK3B, UFM1, HSPB8, UACA, BIK, CD5, SOD2, BAG5, SELENOK, PRKCA, PEBP1, ATP6V1B1, BCL2L10, NCOA4, AP4S1, SHH, E2F2, GUSB, ZNF622, SYVN1, MMP9, YAP1, SLC11A2, CTSO, IFI27L1, FYN, MAP3K7, WDR24, HSBP1, LIPT1, POLB, VPS13C, HSPA1A, NCK2, IL10RA, TMEM150C, NAPSA, ALOX12, CASP12, RPL11, TPP1, SH3BP4, RNF41, FOXF1, AP1M2, CLTB, GSS, FOXK2, FGFR3, TNFSF12, CDKN2D, EEF1A2, NLRP2, INHBB, MAPK8, SCARB2, MAPK9, KDR, RHOA

Column: DataSheet1.docx-0-Supplementary_Table_S1_Programmed_cell_death_related_genes_12
Genes (87): SGSH, TPCN1, ZSWIM2, GBA1, HTR2B, EXOC4, TM2D1, DLD, GHITM, FUCA1, CX3CL1, CTSS, PDCD6, CRADD, SELENOS, ZBP1, IRF2, UBB, MAPK15, RAB3GAP2, RPL26, PERP, PAK5, IL1B, TRIM22, CLTC, PTTG1IP, PIK3CB, LEPR, YBX3, POU4F1, FDFT1, TEX264, BNIP3, ABCC1, ATG14, CTSA, TRIM68, AP1S1, TOPORS, CIB1, FZD9, SNRNP70, IVNS1ABP, BTK, ARF1, STAT1, ATP2A1, NLE1, PRKAG2, MTDH, VDAC3, PROM2, FASLG, MAEL, HEXA, CASP6, RHEB, C9orf72, DDX5, PLEKHM2, DNAJA1, KXD1, FBH1, PRKACA, SHISA5, TIRAP, SP100, NDEL1, CDK5R1, BCL2, PLK3, SUPT5H, EDA2R, CHMP5, RUFY4, RNF5, TAF9, ANXA6, CA9, ALOX15, NOS3, PRKCD, LYN, FTMT, UNC13D, DDRGK1

Column: DataSheet1.docx-0-Supplementary_Table_S1_Programmed_cell_death_related_genes_13
Genes (85): NEDD4, ATF3, UBE2K, FEZ1, MUL1, POU4F2, WDR41, HAX1, SIAH1, UBQLN1, TAF9B, AUP1, RBCK1, DNAJC10, MAPK3, PPT1, ARL8B, TICAM1, TMBIM1, ADPRS, HIPK1, GLS2, SH3GLB1, CD28, INS, ATG2A, DAXX, YWHAB, APAF1, CCK, MNT, ATP6V1G1, PRKDC, ACACA, GAA, DAPK2, MAGEA3, RPS27L, AP1S2, BRCA1, IL4, VPS13D, ACP5, CLTCL1, NDUFA13, DLAT, ORMDL3, LAMP1, ULK1, FOXO1, PF4, EP300, ROCK1, HSPA1B, SLC11A1, TP53BP2, FADD, TMEM39A, GZMB, AVP, ALOX5, CTSV, RUBCN, GFAP, EIF2AK3, CASP8AP2, GSTP1, M6PR, QARS1, FGG, LGALS8, SENP1, MFSD8, HEXB, FERRY3, CASP8, EMC2, VAMP7, NEU1, EIF2AK2, SRC, MARCHF7, SORL1, LCK, STAT5B

Column: DataSheet1.docx-1-Supplementary_Table_S2_Ammonia-metabolism_related_genes
Genes (46): ASS1, ADA, APOBEC3F, APOBEC2, APOBEC3C, CPS1, APOBEC3D, ADAD2, DCTD, ADAT2, AICDA, ADAR, FH, APOBEC3A, CAD, ASL, LACC1, RHD, GNPDA1, RHAG, AMPD2, RIDA, AMPD3, RHCG, GLS2, ADAD1, NAGS, ADARB1, ADA2, APOBEC3G, APOBEC1, MAPDA, ADAT3, ADSL, OTC, ARG1, APOBEC3H, ARG2, GLS, RHBG, GNPDA2, AGMAT, ADARB2, RHCE, AMPD1, ADAT1

Column: DataSheet1.docx-1-Supplementary_Table_S2_Ammonia-metabolism_related_genes_1
Genes (46): CHAC2, FOSB, GATC, CDA, ADAMTS13, PAM, DRD5, PFAS, GRIN2A, FTCD, APOBEC3B, SDS, ASNSD1, HDAC2, GDA, NADSYN1, DRD4, ADORA2A, NR4A1, CDADC1, GGACT, QRSL1, GATB, HDAC6, COMT, HAL, ASNS, DRD2, HPRT1, DBH, ZBP1, EDN1, GGCT, GRIA1, SRR, NQO1, APMAP, GMPS, RGS17, EDNRA, GLDC, DRD1, TRDMT1, SDSL, CNR2, CHAC1

Column: DataSheet1.docx-1-Supplementary_Table_S2_Ammonia-metabolism_related_genes_2
Genes (46): AMDHD1, SLC7A11, CTPS2, ALDH5A1, GFPT1, NR1H4, DGLUCY, NIT2, COX16, ITGA2, TAT, GLYATL1, SIRT4, ARHGAP11B, SLC25A13, NOS2, PRODH2, GFPT2, UROC1, TALDO1, FPGS, ADSS1, GCLC, AADAT, CA5A, ATCAY, MECP2, PHGDH, RIMKLB, GCLM, UCP2, RIMKLA, ASRGL1, PPAT, NOS3, PRODH, ALDH4A1, ATP2B4, JAK2, GLYATL1B, CTPS1, MTHFS, SLC38A1, BLOC1S6, GGT1, LIPT1

Column: DataSheet1.docx-1-Supplementary_Table_S2_Ammonia-metabolism_related_genes_3
Genes (45): RGS2, PDE1B, NOS1, GAD1, HDAC9, PPP3CA, GOT1, PPP1R9B, CLN3, OXTR, RRM2B, DAO, ADHFE1, RGS4, PYCR1, PYCR3, NR4A2, ALDH18A1, KCNC1, FAH, PITX3, KCNC2, OAT, SLC18A2, DDAH1, CDK1, GLUD2, GLUD1, OXT, RGS20, PPP1R1B, GLUL, UROS, GAD2, LGSN, NOXRED1, SLC1A1, RGS9, RANBP2, ASIC1, MYD88, RGS7, PYCR2, GOT2, TH

Column: DataSheet1.docx-1-Supplementary_Table_S2_Ammonia-metabolism_related_genes_4
Genes (46): ATP1B4, SLC6A18, AOC1, ABAT, PCK2, AQP1, AASDHPPT, ATP1B2, AARS1, ATP1B1, AARSD1, SLC38A3, SLC25A10, ATP1A1, AARS2, SLC6A20, SLC4A4, ATP5F1A, ATP1B3, CA2, NDUFC2, ATP1A4, TEFM, SLC6A19, PNPO, SLC7A7, PDP1, MDH1, NDUFB10, PCK1, SLC3A1, ATP1A2, SLC36A2, AASS, AASDH, SLC7A9, FXYD2, TARS2, AOC2, COX10, TNFRSF11B, SLC9A3, CA4, AOC3, ATP1A3, COX5A

Column: DataSheet1.docx-1-Supplementary_Table_S2_Ammonia-metabolism_related_genes_5
Genes (46): ACCSL, ACSS2, AMT, ACACA, AZIN1, ACLY, AFMID, ABHD16A, ARL6IP5, ALDH8A1, ALDH6A1, ACOT12, ABHD12, AUH, ATF4, ACADL, ACAD8, AGXT, ASPG, ACADM, ACSS1, ATIC, ALDH1A1, ACCS, ALDH1L2, ABHD12B, APIP, ASMTL, ALDH9A1, ACMSD, ASPA, ALDH7A1, AZIN2, ABHD16B, ADI1, ACADSB, ATP7A, ART4, ALDH1L1, AGXT2, ACACB, AIMP1, ADSS2, ACY1, ACAT1, BAAT

Column: DataSheet1.docx-1-Supplementary_Table_S2_Ammonia-metabolism_related_genes_6
Genes (46): CROT, BCKDHA, CTNS, BHMT2, CKM, DALRD3, DAOA, CKB, CRTAP, CARNS1, DARS2, BCKDHB, CKMT1B, CPT2, CARNMT1, BCAT2, CTSB, CDO1, CRYM, BHMT, CSAD, CPT1B, CTSK, CARS1, COLQ, DDC, DDAH2, DCT, CGA, BBOX1, CPT1C, BPHL, DBT, CKMT1A, CPT1A, CBS, CRAT, BLMH, CARS2, DARS1, BCAT1, BCKDK, CTH, CPQ, CKMT2, CHDH

Column: DataSheet1.docx-1-Supplementary_Table_S2_Ammonia-metabolism_related_genes_7
Genes (45): GART, DUOXA2, DDO, DLD, ETNK1, ENOSF1, DIP2A, FKRP, GARS1, DLAT, FOLR1, EPRS1, EGLN1, EARS2, FOXE1, G6PD, GATA3, ETFB, GCAT, FARSA, DIO2, DLST, FARSB, EGLN3, DHFR2, DIO1, DHPS, EGLN2, DHFR, DIO3, ETFA, FOLH1, DPYD, DUOXA1, ECHS1, ENOPH1, DPEP1, FARS2, GATM, GAMT, DUOX2, ETHE1, DMGDH, DUOX1, GCDH

Column: DataSheet1.docx-1-Supplementary_Table_S2_Ammonia-metabolism_related_genes_8
Genes (44): GGT5, HARS2, GLRX2, GPT, GSTM1, GGT6, GSTM4, GPT2, GPX1, HAGH, GCSH, GSTO2, GNMT, GGTLC2, GSTA3, GSTO1, GSTA2, GLYAT, GSS, GSTM2, GSTT2B, GLO1, GOT1L1, GSTM5, GSTK1, GSTZ1, GCH1, HAAO, GSR, GGT7, GSTA5, GSTA1, GSTM3, GSTP1, HAO1, GSTT4, HARS1, GSTA4, GGTLC3, GSTT2, GGH, GSTT1, GGTLC1, GCNT4

Column: DataSheet1.docx-1-Supplementary_Table_S2_Ammonia-metabolism_related_genes_9
Genes (46): MCCC2, MARS2, LARS2, IL4I1, KARS1, MAT2B, IDO2, HMGCS1, INS, MARS1, HDC, LARS1, HPGDS, HMGCLL1, HMGCL, HIBADH, ICMT, IARS2, MBOAT1, HSD17B10, HPDL, HMGCS2, IARS1, KYNU, KMO, IDO1, LPCAT4, IYD, HYKK, LPCAT3, HACL2, HPD, KYAT3, KYAT1, MAT1A, HGD, MBOAT2, HIBCH, HNF4A, MED1, LRRC47, MCCC1, IDH1, HPN, HOGA1, IVD

Column: DataSheet1.docx-1-Supplementary_Table_S2_Ammonia-metabolism_related_genes_10
Genes (46): MTAP, MTHFD2, P4HTM, MSRA, MLYCD, NOX4, P4HA2, NARS1, MVD, MRI1, MMACHC, OCA2, MPST, MTHFR, MFSD2A, MTHFD2L, NUDT7, ODC1, ASPNAT, NAT8, PANK2, OAZ2, NDP, OSBPL8, OAZ1, NFE2L2, MTHFD1L, P4HA3, PAH, MVK, P4HB, OPLAH, NARS2, OTUB2, OSBPL5, MMUT, MTRR, NFS1, MGST2, OSBPL10, MTR, PANK4, P4HA1, MTHFD1, NUDT8, MPC2

Column: DataSheet1.docx-1-Supplementary_Table_S2_Ammonia-metabolism_related_genes_11
Genes (46): PCYOX1, SARS2, PLOD2, PCYOX1L, PDHA2, PTDSS2, PTDSS1, PCCB, PSPH, PM20D2, PLA2G15, PLA2G10, PPCS, PEPD, RARS1, PDK4, PLA2G2F, PMVK, PLOD3, SARS1, PPM1K, PM20D1, PLOD1, PSAT1, PARK7, SARDH, PCBD2, PLA1A, PLSCR1, PDK3, PDHA1, PDHX, PLA2G3, PDK2, PARS2, PAX8, PIPOX, RARS2, PCCA, PDHB, PRG3, PTS, PDK1, QDPR, QARS1, PCBD1

Column: DataSheet1.docx-1-Supplementary_Table_S2_Ammonia-metabolism_related_genes_12
Genes (46): SULT2A1, SLC6A8, SLCO1C1, SLC25A16, SNCAIP, TARS1, SMS, SLC25A42, SERINC5, SLC7A5, SLC6A6, SLC26A7, SOD1, TARS3, SHMT1, SERINC3, SLC19A1, SLC1A3, SLC16A10, SLC25A15, SLC25A32, SLC39A8, SLC25A12, SLC7A6, SLC25A44, SLC25A21, SLC5A7, SEPHS2, SLC7A2, SCLY, SLC7A8, SLC22A4, SLC7A4, SLC46A1, SLC16A2, SLC27A1, SERINC1, SLC45A2, SLC1A2, SLC6A14, SULT1B1, SLC25A2, SEPHS1, SHMT2, SOD2, SLC5A5

Column: DataSheet1.docx-1-Supplementary_Table_S2_Ammonia-metabolism_related_genes_13
Genes (22): TGFB2, THNSL2, YARS1, THAP4, TTC36, VARS1, TMLHE, YARS2, TYR, TPH1, VNN1, TYMS, TG, TPO, YOD1, UPB1, VNN2, VARS2, TPH2, WARS1, WARS2, TDO2
